Paper: PMC10104878 (part 58 of 99)
Source: Rummagene, which extracts columns of genes from supplementary tables. Genes are given as human symbols even where the study used another organism, and not in the table's order.

Column: 41419_2023_5788_MOESM3_ESM.txt--Unnamed_303
Caption: on five independent GBM expression datasets for all the human TFs [33] (Supplementary Table **S2**)  Supplementary Table S2
Genes (415): DAZL SMYD2 ARR3 IER3 CASP14 TBL1XR1 DNAAF8 RIOK1 IKZF2 FARP2 B3GNT3 CTNNA3 P2RX6 MED25 GULP1 TSPYL4 WNT5B FOXN4 DYRK2 SLC30A3 BTF3L4 CLIC5 TAOK2 TAL1 CHST8 TUBGCP3 NAT8 TICRR NIN CTDSP1 ZNF785 HTR3C SGMS2 ACSL1 MAPK1 RPS6KA4 ID2 CYTH4 CPSF1 POLL GNB3 SETD6 VRK3 PSMB4 NAGA GPRIN1 GGN ASPG PI15 STXBP1 UCN3 RBL1 PAX1 KRT83 PLA2G2E SMTNL1 TMPRSS2 ZNF300 IL22 MBOAT7 DSCAML1 SLC31A2 PRKAG1 PKN2 CARD14 SPHK2 NPTN ATG2A GDAP1L1 FRS3 GCLM HSD3B1 ZNF577 PIP5K1C GNAS DYNC1H1 BCAN RIPK4 OOEP RFC1 IFNA21 KDM4A SLC8A1 WWP1 HSF2 MYBPC2 BNIP2 ANKRA2 IFI44 SPOCK3 CAMK2N1 ZNF711 TNXB KIR2DL1 INSRR TMPRSS4 MGAT5 SSTR4 MACF1 SOSTDC1 SLC18A2 CNN3 CASP10 ISL2 ACTB GATA5 LXN DMD DDX21 GFRA4 SULT2B1 FANCM KIF25 SELENOP ATAT1 SALL4 GTF3C2 JAK3 SPAG7 PID1 GJC2 ATXN7L1 S100A6 TMX4 MAP3K13 CLDN4 ANKRD50 SLC7A4 HCFC1 AP1M2 PRSS36 CORO2B TCL1A ARHGAP44 EIF4E2 SFTPD NOC2L PAPOLA SUGP1 OSBP PGLYRP4 THTPA B4GALT5 MIER3 OPA1 GRM2 TMEM97 OMG MUSK SLC22A6 MGAT1 LTK ZXDC UBA5 CDK15 NHLH2 ATRX GPRC5D DPP4 GOLGA4 ETV2 GOT2 ATG13 CARMIL1 BCL11B PCBP3 LY75 PRPF6 MRPS25 HUS1 TRIM28 KLHL21 EVI5 ZP2 CCDC9 FXR2 MAT1A RLN3 SLC22A14 CEP78 NECAB1 RNGTT GSDMD RET LYVE1 CPNE7 GATC TUBG1 ABHD2 MLLT1 MOB3B LYSMD2 CCDC17 SEMA7A TIMCC OR10H1 SPAG5 CCL2 SAGE1 SERPINB2 TREM1 SERPINE1 C12orf56 WRAP53 EIF4G2 GPR108 SMARCC2 PDE1B BSDC1 MYL11 CRYGA PADI3 PAPPA2 KY C14orf93 ARSK SLC15A3 CSK PCNX2 TNF NKAIN1 CRHR1 CTTNBP2NL CLPX ODR4 GAL ACAP1 EPPIN OSBPL3 DENND1C STK3 LCN1 CEP57 HSPE1 HPS1 HOXD9 STIL CD4 PRLR SLITRK4 BIRC7 SCAPER CIDEB MOSPD1 TAB1 ZNF180 ACAA1 ZNF20 SOX5 PHF7 EXOG AKTIP ESR1 TRIM50 CDCA3 HDAC4 ZNF75D VIL1 TRPS1 ICA1L GARIN4 RHAG PGAM5 PRKAR2A ZNF414 TBL1Y PRUNE2 XPNPEP2 VGLL1 PYGO2 PSMC2 GPATCH4 ANKRD24 KRT33B IL17RD PXDNL MYO15A MS4A2 SLC22A7 CHORDC1 RNF39 PDAP1 PRKACG ACSBG1 INSIG1 DOCK9 CREM TYR QTGAL TRIP6 ALOX5 KIAA0319 MESP2 CAMSAP1 GPAA1 IL1RAPL1 CDKN1B LTA PCDHGA1 FSCN3 BRSK2 SPOUT1 DDX46 PARD3B FMO2 RAD21 BRIX1 LAPTM5 CD209 SP2 CENPK HAUS3 FZD3 RNF17 CCDC134 CHRNE MORN1 POLR2E TRAF1 OTUD3 ZNF512 SAMD4A DNASE1 SRGN GRID1 PTPRJ PPM1D STK16 RHO CRYBA4 ZBTB33 CXCL16 CCDC178 PDIA2 PPFIA3 ZNF395 MAB21L3 NTF3 WDR12 ADORA3 ZNF135 R3HDM4 DDX4 ZBTB7B TMLHE ADCY1 CASC3 SCYL3 ZNF662 OSGIN2 MYORG ATP6V1E2 SLC16A4 ZBTB18 PPP2CB IARS2 ALAD GTPBP10 FLRT1 INTS1 PSAT1 TOP3A INHBC LCE1B HELLS ZUP1 CD79A ARL1 CTDSPL2 TGS1 NRL G2E3 SERPINB9 NOP56 YIPF2 P4HB SLC6A18 OSTC ATP6V1C2 ATL2 CCR4 UMOD IDUA NPHP3 PTCH1 TPSG1 TGM7 RUNX2 TUB B3GNT5 DEDD HNRNPA1 GCK C11orf87 BRWD1 CYTH2 CCDC28B FNBP1L ZNF502 TSEN34 MEI1 OVOL1 ZNF34 MMP11 CDC73 RCN3 SNAP91 GMFB RFTN2 ALMS1 CORO1B SF3B6 OSBPL7 MFSD1 PPP6R3

Column: 41419_2023_5788_MOESM3_ESM.txt--Unnamed_304
Caption: on five independent GBM expression datasets for all the human TFs [33] (Supplementary Table **S2**)  Supplementary Table S2
Genes (427): GPATCH4 SLC1A7 ASIC4 OVOL1 SH2D1A SMARCA4 GTPBP1 TCF15 SASH3 TNFRSF10C CDK14 ZNF334 PAPPA2 TMPRSS11D NOTUM CCL27 OR12D2 CASP10 UTP6 NAALADL2 TPSD1 ZNF41 GTF3C3 SLC46A2 NCF4 BRF1 ABLIM1 BCL10 RBBP8NL MMP16 RNF151 UBE3A DLX4 FUS USP47 DNAJC22 FSTL4 JDP2 NAB2 IRS4 RCAN1 IKZF5 KLK12 CELA1 PYY BORCS6 ATP13A2 FOXN2 ADHFE1 CTXN3 TAOK2 GIT2 PTGIR LRCH3 CFAP157 KLF9 MKX MTARC1 ARMC7 EPPK1 NFATC2 MFN2 ADCY6 AP1G2 FERMT2 IFT70A ZNF771 DISP1 MAPK7 HMGB2 TACR1 MSC CDSN P4HA2 MEGF11 PSMB8 REXO1 MUC6 HEATR6 REEP5 ZNF133 MAPK8IP3 BLTP1 PTPN14 ARPP21 CALCA NPY2R SYNE4 FERD3L SECTM1 SCGN ECSIT SLC25A47 GPR162 GFPT1 GRP EPB41L5 TSGA13 MICAL1 MTDH ENHO PTPRU CRYBB3 MAF PSMC4 HNRNPC SIGLEC8 FRMD4A CYGB SPACA4 MAU2 POLR1C SPACA7 CSF2 CARMIL3 H4C11 TMEM248 ZNF408 ANKRD46 LCOR C22orf15 THAP9 GABRG1 ATP6AP2 GTF2F1 HOXD3 ZNF219 BPIFA2 CRX BAIAP2 POLRMT ARHGAP18 MTSS1 MCM10 C12orf42 STAM ZNF287 CLPX MINDY3 PDE4C STK39 SARS2 CCDC28B TRAPPC10 SFTPB COL11A2 RREB1 SERTM1 PAX7 HNF1A RAD21 MAPKAPK3 LAMB4 ATP6V1H SERPINA4 VCPKMT PRKCI IL17C SGCG MEI1 HDGFL3 BZW1 LILRB5 RIMS4 SLC4A7 SAP30 TECPR2 NRG1 KCNA5 GHRH MSR1 DPYSL4 ID3 PCBP3 REV3L BCL2 PROZ DIABLO COL5A1 CLDN9 CYP24A1 POLR3F FHL1 MLN PUM1 VAMP4 LAP3 GLP1R HAGHL ADTRP HIP1 ZSCAN25 MST1R NAMPT QNG1 BRD3 CCNB1IP1 SIT1 FCER1G PTPRJ ZNF260 STAP2 PLEKHF1 PARD3B SRGAP3 SKA2 RAPGEF2 SERPINA5 KCTD17 HNRNPA2B1 TMEM38B DDX27 SLC17A4 RHO GIT1 NKAIN3 TIMM50 TNFRSF12A IFIT5 SAT1 ACSS1 TNFRSF9 IFT25 HDAC4 AGO3 CD70 OXT MB ZNF142 ADCY1 TFF2 CYP27C1 SLC52A2 RFX4 NT5DC2 ELF2 GALNT14 MRAP OR10H1 CASR FAM114A1 AVIL EHMT1 ARHGAP45 SLC5A7 RNF146 FHOD1 MYEF2 GPR135 PPP1R37 POLG2 CRIPT TRAM2 FTCD KCNC3 CHRNA9 SNX30 INTS2 FMC1 LDOC1 SLC1A6 PLCB3 FNTB CXCL16 DNAI4 CKM GPR18 SOHLH1 CAND2 HTR6 FLOT2 MYOD1 HEXA POMC VNN2 GARIN3 FAH EMP3 ANK1 UGDH IPO7 MRPS18A SLC4A4 MMP25 SPSB3 APEX2 DMAP1 PAFAH1B1 ETV6 FN3K ACAD8 KIF9 CREB3L2 TRIM21 ZNHIT2 PRLR SAA4 SMYD1 TBC1D25 MAPK14 STAG1 PRDX5 TAS2R9 ADARB1 PC RERE NID2 ZNF335 SIGIRR COL6A1 ZFAND3 KLC4 GFUS HSPG2 MYOF ZNF443 SRSF5 GAS1 DDX31 CDCA8 PEX3 GPR37L1 TSSK2 MREG TREX2 LIMK1 ZBTB32 ZNF415 RAC2 TRIM46 NIBAN3 TRMT2A EPB42 ZYX MVK MS4A7 GPR85 USP34 LEMD3 TAOK1 CAMSAP2 CLPS TRPM1 MBD4 ZNF384 SF3B6 NOP2 TRIM29 AP1M2 CRIP1 RNF114 BIRC2 PKDREJ NAGA OSBPL7 NOX1 SNTG2 TRIM10 FFAR1 PXMP4 SLC22A9 KLK2 CENPE HSD3B2 LDHB VWA7 ZMYM5 ABHD16A CLDN4 STIL BANP GZF1 RSPO4 TYK2 TRIP6 DAPK1 NUAK1 SESTD1 ADRA2B VAMP1 HIGD1A RAD52 PFN2 TRIR PBXIP1 AIF1 PHF6 RBM25 SIGMAR1 BANF1 LRFN3 CACNB1 APOC4 VCF2 AGXT KBTBD11 GDNF GSE1 APC2 POLR3K ASPSCR1 WDR33 SGCB TSSK3 HDAC11 CDC37 PCM1 PNMA8A TWSG1 CLCNKB MUS81 CLCN1 SRSF4 ANKRD24 GAPVD1 WDR75 MADD ADH1C PRB3 TMEM209 C5orf22 RGL3 KHK MTFR1L COL22A1 CHPT1 DPP9

Column: 41419_2023_5788_MOESM3_ESM.txt--Unnamed_305
Caption: on five independent GBM expression datasets for all the human TFs [33] (Supplementary Table **S2**)  Supplementary Table S2
Genes (429): TNFRSF10D DNHD1 MYH3 ARID2 ZCCHC18 VTI1A ZNF445 PPP2R1B NTNG1 RBMS1 SYN3 TRIM31 NFAM1 HNRNPH3 CSGALNACT2 THAP12 DNAAF8 PGC TRIB2 POGK EPS8L1 MIA APOH PSME1 H4C13 ZNF821 IL1R1 HSPG2 PROP1 AIRIM SH2D1A CSPG5 F11 VDR ZNF512B LY6G6D MMP11 TIA1 SERPINA7 TEDC1 FUT6 NECTIN2 ZNF550 DHX9 MIXL1 ITSN2 GALNT17 GFRA2 BAAT NARS2 TLK2 CUL2 POLR1B CLDN15 RAX PPP1R18 SH3RF2 TRMT2B MAGEH1 TBX2 ZNF266 SUSD4 NALF2 CHRND PERM1 SERPINI1 SH3GLB1 GSK3B MBD2 LTBR FUT7 AMPD3 TADA3 ANGEL2 KDM1A POFUT2 GPR6 SNAPIN PRKD2 FOXA2 CPLX1 SNRPA SLC26A2 TNFRSF19 RNF150 RAB34 P2RX1 ARIH1 SRD5A2 KHDRBS1 KYAT3 DLX4 STK10 MTMR8 CDH16 PIK3R2 SELENOS B9D1 KIF1C ZNF280B TRAPPC13 KDM4A SLC16A1 S100PBP SLC31A1 AHDC1 HNRNPLL RAB20 CTSW ZNF174 CARD19 RDH12 TTC39A CCDC57 ARMC5 CASR GAST ZNF285 ATP8A1 CTAG2 ADCY9 GNAT1 PIK3CA DUSP12 DYNLT2 CTNNAL1 UBA1 PARVB CCDC142 BRD3OS MEF2B HDGFL3 TCL1A ANKRD40CL CDH15 CARD10 CCDC38 PCGF2 NGB GALK1 FPGS PSMA1 TWSG1 ROBO2 TSGA13 LMAN1 TAF4 GJC2 THRA MTNR1B AP1B1 EBAG9 ZNF823 HOXC5 DDA1 GPT SPMIP9 PRPH2 PSTPIP1 ODAD1 OR3A1 UBAP2L BLTP1 CHD1 NABP1 MAFF ASIP EEF2 ZBTB7B TERF2IP PINX1 CALML6 SMARCB1 GRIK3 ZNF710 MRAP ATP12A KISS1 PRODH PRPF31 MAU2 HNRNPA2B1 PIGA TOMM70 IRX4 ILDR1 DTX3 FKBP11 CITED2 TPI1 FAM107B GRK1 TM9SF4 SDF4 RHOBTB3 PTCRA H1-10 EFTUD2 ADAMTS10 WDR59 MARK4 GPSM3 CLDN6 EVI5L CSN3 ST8SIA1 AIRE PRRX2 KCTD4 BRSK1 KRT4 SART1 PHF1 PABPN1 PAK3 ZNF397 MRPL47 DLX6 ACBD4 DEFA5 TSC1 RICTOR AFF3 BHLHE41 CHPF PLEKHJ1 SLC12A9 SERPINB4 SYNE2 ZSWIM8 SV2B CIDEA AMPH SLC25A30 TP63 PLA2G2D PDYN GPR68 MAP3K9 GKN2 IARS1 RNF138 HSD3B7 AP1M1 GPR21 ITGB1 CBARP CSF3R PRSS50 TNNI1 DEPDC5 KRT2 SGCA NEGR1 ODC1 HTR1A BCL2L10 GAS2L1 TTLL5 CTCF CENPA CMA1 PTGFRN SLIT1 SSR4 PGLYRP4 FAT1 PELI3 P2RX6 BCL2L11 PTGS2 CNGA1 GSTM5 RYR2 CCDC85B EXOSC4 RTBDN ST8SIA3 ANKRD60 NSMF ATP6V1G3 KCNK7 SYT7 CCDC13 ECE1 CNNM3 PEX11B RBM47 CMTM4 GPRIN2 TNP1 BCORL1 BLK LRRTM4 SPMIP8 DARS1 PEX13 P4HB ANKRD53 ZEB2 SRGAP3 CALCRL EMC1 KRAS MUL1 VPS54 DMC1 SH2D4A HGF FTCD MYO1G MMP26 ESCO2 SHANK1 CPAP S100A11 CLNK TNFSF8 SCARB1 REXO1 GMFG FKTN HOXA3 RCE1 ZIC3 TYK2 XPR1 VN1R1 ZYG11B CORO7 RBM12B MTSS1 ATP6V0E1 CACNG1 HNRNPH1 COL19A1 AGBL2 MAP4K5 EDEM2 NFKB1 CARD9 E2F6 TM4SF5 KGD4 GJA8 TPCN1 NFKBIB SLC27A2 STEAP2 MRPL12 CNTNAP2 TRADD REEP2 ZNF704 MFN2 CALD1 EDDM3A DHX34 SIX5 ADAMTS2 SCRIB KRTAP11-1 EIF1B NEK1 SCN10A USP16 TMPRSS4 LAMTOR5 N4BP2L2 SYN2 NECTIN1 FIRRM TAP2 GUCA2A SH2D5 PLLP TRAP1 NT5DC2 CCR3 SH3GL2 RELCH GLTPD2 ALX1 DMBT1 R3HDM4 OGFOD1 MYOF ANKRD1 DNAJB4 EPOR C2CD2 KLK15 PHEX MTDH ACRV1 OTUD5 CUL3 SPG21 NYX RNASEH2B POU3F3 SCAF11 MYO10 INTS1 APC2 RNF103 KATNA1 ADRA2B C1orf35 PYGL IGFBP6 ELOA2 CDSN ZNF277 SERPINB13 KLHL8 HECW1 RFPL3 MAX FASN OR12D3 CTSG IFNA21 RCSD1 GLP1R RAP1GDS1 CANX FUOM CDHR5

Column: 41419_2023_5788_MOESM3_ESM.txt--Unnamed_306
Caption: on five independent GBM expression datasets for all the human TFs [33] (Supplementary Table **S2**)  Supplementary Table S2
Genes (420): STC1 ATF6B ATP2A3 DSTYK TLCD3B RABGAP1L SLC13A5 ZNF253 CYLC1 MIER2 KIR2DS4 MTNR1B TAS2R13 HTR1B DHRS2 CFAP69 BLZF1 FCHSD2 ANK3 TRIM29 HNF1A HAUS8 TMPRSS13 ZBTB34 VAX2 CD72 DYRK2 POLM GABBR1 ZBTB2 NRXN1 CRYM ZNF764 ZNF136 RAC3 PIH1D1 SPEM2 WRN SP3 CRLF3 PPIL2 SLC7A10 STMN3 PROZ ABCA2 CETP DHX38 B4GALNT3 SPTBN4 CNOT4 AMN SAP130 ARAP1 TRPC7 RLIG1 NCAPG CAMK1G CD1B CDH6 SH3TC1 ZNF74 LIG1 CAMKK1 PIGR ALDH3B1 CST5 STAT3 SCTR FAM76A MPND TSEN34 COPS9 GRIN1 LTK BEX1 SLC3A1 CCDC28B KCNK15 ACSL3 SPACA3 MRM1 MAFK FLNA IFNA17 CDK5R1 MBOAT7 PPARA FBXO2 HS3ST4 TBC1D17 FGF6 FOXD3 COLGALT1 CCDC9 CLK1 KCNA2 TPPP2 ASB1 S100A4 KPNA6 TMEM190 DUSP26 SCMH1 TTC5 ZMIZ2 EFCAB7 SCN4A SBF1 ART1 RAPGEF3 ABI1 SET UCK1 AGER SNX17 PDE6C TINAG CSTF2T BCL11B MYOM3 NBN GLS2 CNOT8 TRMT1 REPS2 ITGA9 SALL3 TBX18 SRRT SNPH TNK2 PADI1 RAB6A GRIN3A ARHGAP15 LST1 TERT ETHE1 TNFRSF13C OGFOD2 OSTC SART1 PLOD1 ATXN2L CLCA2 GLI4 CPVL MID2 PARVB RBM10 CARMIL2 TRAPPC9 MT1B GCNT3 KLF6 DUOX2 TRA2B UGGT2 TFF2 CMA1 SLC24A3 DNASE1L1 SIRPB2 HBEGF BMS1 ATP12A PSENEN TP53I3 GPBAR1 PTGS1 ZNF77 ZFAT FCRLA VGF PLSCR3 PYGO2 CCDC14 RCE1 MYB SLC52A1 WTAP GADD45G DMRT1 INPP4A BFSP1 MIP R3HDM1 ZNF189 MC2R SHISAL2A KRT72 MRPL41 EP400 MRRF MMP26 TCEAL1 HOXB7 LGR5 GPC2 FUT6 HBZ PGC ANGPTL7 CDH23 IGL ZNF273 SON KIF11 ADAMTS13 PLSCR2 LARGE2 TSHZ1 HFE MYOC SIGIRR ZBTB44 PICALM RND1 SYNRG BORCS6 PPM1K YBX1 OXSM NEU3 MS4A6A SDR39U1 ASB13 ATP4B KLF3 IL13RA1 RGS19 ROS1 RTL8C FBXL17 MYH14 MC4R C4BPB TNFRSF13B GRK5 SIGLEC7 VARS1 FMNL1 CCDC40 VPS37A KIF2A DOC2B JADE3 SYP RENBP FAXC HSPE1 TMEM135 GNGT2 SNRNP40 ACHE KLK14 CNNM3 CXCR6 SLC35D4 ZMAT5 NUP107 OR10H2 TARS2 SLC38A6 SLC22A7 HDC UBA1 NPFFR2 AKIRIN1 PIK3C2B GNB3 TET3 KLK2 PNO1 MYDGF EBPL GH2 SHH TRAF2 DGKE TRIM56 TRMT11 SPMIP9 CYP11B1 APOA5 APEX1 FABP1 SLC17A2 PRIM1 CACNG8 TRAK1 HTR1A PCDH7 NTAQ1 TRAP1 CCDC92 TCEAL9 ATP10A RPAIN UCP2 FANCF DIO3 SLC5A11 ENSA VGLL1 PDCL MRNIP KAZALD1 CLGN SPRR4 PSMD8 ZNF202 RAB11B ADRA1D GIPR TRRAP ATG2A TMED2 RBL2 ABL1 PHLDA3 SLC14A2 TNFRSF10B MS4A2 CASKIN1 VPS13B CTIF FNDC3A TAOK3 SMCP LARS1 SERP2 ATP8A2 MEF2D TMEM121B MAPK8IP1 NHSL1 C5orf46 MGAT3 ECEL1 TRIM31 RFC1 POLR2G SH3RF1 DMBT1 ZFP64 P4HA1 GARIN3 C1S BRME1 PNPLA2 LAIR2 SNTB2 NSUN5 LRRC8E DDX47 GPX2 KCNC2 GSTCD PTPN1 RRBP1 CDX4 SART3 NKG7 CDHR5 CACNA2D4 FRMPD1 CCSER2 EFEMP2 RNF135 MYO9B TSPAN32 C1QL1 CNGB3 BRD8 KDM6B ICOSLG SQOR RHOBTB3 HNF1B SUPT20H CACNG5 OGFR BRF1 STAM CENPH TBX1 FXYD2 MRPL39 USP2 ACSL6 DOCK2 GP1BA RFX7 NCK1 SLC22A8 CST1 RNF24 SHISA5 SLC52A3 DKK4 PRSS1 SELENOS DIABLO ACVR1B ATP2C1 SLA SIAH2 RPE65 CCNG1 A1CF GPR31 LIMD1 CPB2 ACP2 HAUS5 BCAS4 SH3BGRL2 DOP1B CACUL1

Column: 41419_2023_5788_MOESM3_ESM.txt--Unnamed_307
Caption: on five independent GBM expression datasets for all the human TFs [33] (Supplementary Table **S2**)  Supplementary Table S2
Genes (412): RBMS1 MBD3L1 SMAD6 PCARE CRTAC1 LTB4R2 XCR1 TEX11 SPMAP2 PPIB PARM1 MOSPD1 FTCD CYBA CAD MAN2A2 WTAP DHX34 TRPV2 ACE API5 FABP2 EPHA1 ESRRA CLDND2 HNRNPH1 ZNF669 HES1 EDA SLC35E1 PLEKHG1 NACC1 KPNB1 KHSRP SMTNL1 GDAP1L1 NNMT PRRG1 UBQLN3 GRN ING4 ZNF208 CCDC9 EIF4E2 HNRNPLL DLL4 LMTK3 MDM4 ADRA2B HLA-F CTNNBL1 INTS8 SLC6A7 RGS4 CDKN1B SLC35A2 PBX2 ADCY1 KRT74 SC5D ARHGEF16 CXorf38 PPP1CA TMEM9 NEK11 SLC17A1 SHC1 MATK GRIK5 OGG1 TUBGCP6 CPNE7 RHOJ GFRA4 RAPSN SENP6 CPLANE1 GRIN3B USP33 ERP44 RFPL3 GNB1L PI4KA EDNRA PMEL GZMM BRSK2 DUSP1 RP2 ATP1A4 MFN2 TRADD USP46 NYX TAF3 URB2 ATPAF1 ZIK1 ETV2 MSI1 EPHB3 MS4A3 FBXL20 KDM4B REPS2 TTLL2 MYH11 CCT3 GNG13 NFYB SQOR CNNM2 UNK ARR3 CCR8 APOA1 GOLGA1 DGCR2 SLC35D3 NADK CASP9 CCL1 RHO CDKN2AIP HDDC2 ASF1A CDC42 DDX11 SMPDL3B NGF PLD3 ELOA THAP12 GPR22 RTEL1 SCPEP1 CHMP1B SIGLEC8 ARF1 TMPRSS6 DNMT3A ZNF41 TSSK6 COLGALT1 SMYD1 BAX TPD52L1 C2CD3 AURKA DNAH3 GPT AGFG2 CCL17 BEND3 TRIM17 PRKCE FRMD4B PRPS2 CYP2B6 GNAI2 INPP5K MTSS2 INTS5 PECAM1 DPM1 PTHLH P2RX4 H1-10 TMEM87B CDC25C ACHE DIO1 RYBP PMS1 SKP2 PPIL2 RECQL4 DMBX1 MCM8 C1orf116 PMFBP1 GPHB5 CYC1 TONSL LAMA3 CENPO DEFB124 MAU2 SLC2A5 ZDHHC16 HYAL4 RANBP3 PKP1 ZNF250 TOR1AIP1 LMNB1 GAR1 AKR1C4 CTSE MYCN GOSR2 BCL2L14 UBA7 LUZP4 SSR1 CLINT1 ZFR SCN1B TTLL3 CCR6 FASTKD1 PFN1 FRY GKN1 UMOD HLX GABRA6 ZNF609 PRSS22 TCERG1 GZMH FOXE3 MYH10 TELO2 LRIG2 MRGPRF FAM168B ARF5 DEXI SACK1E SEMA6C GIPC2 L3MBTL1 WFDC10A ADAMTSL1 POGLUT3 MAOB SCN5A MAP4K5 LRRC43 HMG20B DYNC1H1 PCYT1A FUOM AIM2 AMOTL2 L1CAM SAXO1 RBM17 NF2 MYCL SPPL2C OR7A10 CMTR1 GPR50 ROCK2 TIPE2 C14orf93 DCUN1D1 MECOM NPAS2 VWA8 C3 ABCB9 CTF1 TRIM10 CCIN CTSB CAPN12 PRLH PAGE4 GSK3A NCOA4 SMG7 CTTNBP2NL SNRPA1 TNNI3 PSMB2 GLP1R SIK1 TFEB MRTFA TMEM167B DDX31 TRUB1 GRK2 DMBT1 NEUROD4 MED14 TRPM8 KCNA1 GOLGA7B VTA1 UBE2I TNK1 RUNX1 FAM186B GNAZ PLEKHH3 DLL3 VMA22 BMP2 FXYD3 UNC119 FAM78A LUZP2 ARHGAP18 INO80C SAP130 WDR20 GLRB MAX ITGB1BP2 POFUT1 NR6A1 ARAP3 HECTD3 PSENEN SPARC NECTIN1 POMT1 HDHD3 PICALM PHLDB2 HDAC6 GGPS1 WDR83 GDF3 YTHDF3 MUC3B MYDGF PRX HS2ST1 ZSCAN32 RAE1 PI15 RPAP3 TNFRSF13C MCUB TRIM23 TRPA1 RSBN1L TMEM61 SH2D4B PEX3 IFT22 PSME1 EXT2 RMND1 PID1 TSPAN7 FOXR1 RBM8A GPA33 SCG3 CREBZF GTPBP1 SSUH2 SRP19 DCAF7 EMILIN1 MYH4 RASAL1 AK5 PNLDC1 SPATA32 MLNR GUCA1B VASN ABO OCRL AZI2 TLR9 PPIG ARID1A ADCY9 PLEKHA5 USP2 ZNF623 TMEM190 RNF112 JRK ADAM33 CNGB1 RNF25 SLC16A2 TTF2 CD300LF SPSB3 ZBP1 PTCH1 MAP3K10 MASP2 KRABD4 S100A10 CATSPER1 SNX22 HDAC4 CYP2A6 DNASE1 KIAA1328 NKD1 ZBTB24 SENP7 MDC1 SLC27A2 SLC25A22 NGLY1 ZNF202 SF3B1 PLSCR3 ITGB7

Column: 41419_2023_5788_MOESM3_ESM.txt--Unnamed_308
Caption: on five independent GBM expression datasets for all the human TFs [33] (Supplementary Table **S2**)  Supplementary Table S2
Genes (428): VAPA IGFBP4 SRPRA SIGLEC6 PARP15 MGAT5 CTSL OBP2A SHCBP1L CDHR5 MUC1 P4HB CHRNA4 MAGEA10 TNC GFUS PDGFRA SDE2 C11orf16 GGNBP2 ATP1A4 SYT9 LGALS13 IGF2BP1 TMEM63A GFI1B HS6ST3 PHF6 FAM178B ZNF771 IGFLR1 SNCA EXTL3 ZBTB11 KCNH6 MEP1A NPAS2 MYOD1 ALMS1 CSTA SEC31B ARHGAP31 LGR5 LGALS4 CTTNBP2 PIGQ MTNR1B GRIN1 LIM2 AMY2B RABIF FOXH1 BCL2 SIK1 UBE2V2 NPEPL1 HCN4 BCL2L1 NINJ1 TTC39A KLK2 COL9A1 CNR2 AGXT2 PRPF8 DOCK2 SLC5A9 POLH HEY1 FCHSD2 FAM193A INTS3 TUBA8 SAGE1 AGPAT4 LRRC49 PROSER1 PDLIM1 C19orf33 ZNF177 ZNHIT6 TP53I11 GARRE1 ANGEL1 TAOK2 WDR59 TFAP4 EFNB2 TLCD3B PKD1 GRN GRIN2D KRT10 ARL6IP5 ECI1 INSRR GLOD4 CTRL TMEM163 GNAI1 CCDC88B LY9 SSBP3 RCE1 SLC10A3 MASP1 P4HA3 HK3 ACP5 PHF14 TRIM31 CRYGA ESF1 RBMS1 WAS NRP1 LRSAM1 CDC42EP3 DCD TMEM168 NAPB TBKBP1 TRMT61B PHLDB3 ZNF236 KDM2B PSG9 MBD3L1 LCN2 NF2 SERP1 ACTL7A NECTIN1 RNF14 EIF3A NTN5 PRPS2 FLAD1 ATAD5 GAS2L2 FAM217A TRA2B SBNO1 NPAT ZMIZ2 DPYD REG1A RAB11FIP3 DGCR6L DNAI1 TAGLN RUNX1 MTA1 TGFBRAP1 SIPA1 MTG2 PARM1 MAPK1 RGS10 ANKRD34A CBLC KCNB2 DCST1 S100PBP UCP2 FAM167B ZNF451 KIF2C KIR3DL3 PLCL1 PRDM2 MOGAT1 SSX2IP KDM6A IL2RB MYH4 MS4A7 APOBEC1 KLF6 PRM1 MPEG1 ABLIM2 SLCO1A2 CEP78 MUC3B GNL1 MAPK8IP3 B3GNT9 GLP2R PSMB2 CACNA1C ESR1 PAX3 UAP1 WDR62 ABI2 CPT1A CACNG6 PNMT OXCT2 GLI1 MICAL3 PINK1 TCF12 SLITRK6 MAPK14 GJA8 NOG SMG9 RGS11 MYOG PEG3 GPHN LRG1 ZMYND10 COMP S100A13 CTPS2 STARD3 UPK1A MAP3K12 FAM221B LSM8 CASKIN2 HSPD1 VIL1 FHIP1A RAB14 COX11 TUBA4A FGFR2 PPCS TNFRSF12A EXOC3L4 HTR5A CD58 TCF4 SLC22A7 CCDC59 SACK1E HMGB4 ZC3H12B CNFN GSX1 SLC16A9 TRIM24 CCDC60 PACS1 ICE2 ISG20L2 PTX3 PADI4 OLA1 SNTB2 CTCF MST1R RPL11 LRRN4 IFT22 B4GALNT3 TMEM267 CBARP ST8SIA1 TACSTD2 PTMA DIO3 CNGA4 GML TAGLN2 CEACAM3 RUNDC3A KLK14 PKP3 NRP2 TMEM258 CDH23 CYP11B1 ELP3 B3GNT3 ARFGEF2 TMX4 UTP25 ASNSD1 ZNF460 CPD HPS6 TADA3 PRKCG ABCA3 IL17F APOA5 IL17A SNRPE ESR2 ACRV1 EBAG9 RHBDF2 ZFP82 SLC18A1 ACP3 TSPAN1 KHDC3L TTC38 AGR2 IFI6 MORF4L2 RAPGEF4 UBE2B AFF4 VPS35 RPS14 PSMB10 PADI1 ABCD1 CDKN2B BHLHE22 TNNC2 MYO1C HAPLN4 KCNJ1 COPS2 RNF5 COPE BUB1 PPP1R10 MCTS1 PSMB4 GBA3 SCAF8 SLC17A2 SNRPB TOM1L2 BIN3 CROCC CD40 ITPRIP NAA15 ZFP91 HINFP KLF12 USP12 LPAR2 TMPRSS6 RPL3L MBD5 RFXAP GP2 SIX6 FAM149A DPEP3 DNASE1L2 RNF26 HES5 PTGFRN MMP11 TMEM248 ASAP2 HDGFL1 ELOA2 GPX1 SMAD4 COL17A1 ADGRB3 KLRK1 PRODH2 ZNRF4 TCF3 MIS12 MTCL2 RCN3 PGAP4 TNS2 GPX5 PLAAT2 MAPK8IP2 IVL HBE1 POLR3E REEP4 SAT1 CRY1 ADAP1 TXK NUP155 GPR183 ROBO3 ABLIM1 PSD4 GTF3C3 SCN8A SSR4 E2F4 FASLG PAX1 ACTR1B CCIN ERP44 VAV1 AKAP17A CDC34 OR2S2 HRK CMA1 ZBTB35 CLDND1 FABP2 CCL24 PRSS50 NOS1 CMTR2 PML FSD1 SMARCA2 SCML4 SYTL4 NFRKB ORC4 WDR74 EIF3B CYBRD1 IFNG MYCBP2 TJP3 TACC2 PLA2G6 SERPINB8 ABHD17B MAML2

Column: 41419_2023_5788_MOESM3_ESM.txt--Unnamed_309
Caption: on five independent GBM expression datasets for all the human TFs [33] (Supplementary Table **S2**)  Supplementary Table S2
Genes (424): TMCO2 BRMS1L GCLC KIR2DL4 SAMD1 MYCT1 LDAF1 APOA5 RB1CC1 RAPSN GAD1 TAF9B MAP2K7 KCTD13 PICK1 SEMA4F EXOSC2 BCL2L10 DUSP8 SLC1A7 AMPD1 PSG11 MMS19 SERPINI1 SLC14A2 MMP3 MDH2 MTMR1 NUP155 BCL7A PNLDC1 POLE TSPAN32 BOP1 CAV3 GPATCH1 PRICKLE1 CEP72 PELP1 ZNF518A PFN1 WDR48 ZNF419 SLC5A1 GHRHR BTG3 EFCC1 VPS37A UBAP2L PLAC8L1 CD276 ZNF652 SPMIP3 FLT3LG BGLAP CD44 CCL1 FERD3L DBR1 ZNF607 PPP1R8 APPL2 TMEM45A RANBP2 ZNF276 SLC22A7 TUBB2A PPP2R1A SLC12A4 CLN8 PTPN12 FOXI1 RNASE6 TOP2B TG PPP1R26 KDM8 EIF3H GUCA1B GLRA1 B4GALNT3 DKKL1 TRIM29 SGPL1 GARNL3 ACTR5 AP3B1 PATZ1 STAT3 SNRPD3 GPX8 AKAP8L MUC2 PRDM12 SNAP91 LY6H PHC2 SLC35A2 NUTM1 NR1I2 HECTD3 WLS CHRNA2 LMTK1 CHTOP SIPA1L3 SMARCAD1 NUDT13 GPM6A MALT1 ANKS1B C15orf62 NAP1L5 SCAMP4 TACSTD2 WNT1 VARS1 SEMA4G HACL2 DEPDC1B NACC1 GID4 TBC1D25 ZNF333 DIRAS3 CARHSP1 CHAMP1 ENY2 ELAVL1 KLK8 JADE1 FAM110D CASP14 TRMT10A BUB1B CTSD CD37 KRT10 CELF2 ASB13 SHCBP1L P2RX6 PLAUR LSM11 TSKS GCK TRPC4 RARG F2R TRPM5 PON1 ISOC1 ADAMTS15 NLRP5 LRRC18 DOK1 GAR1 ESPL1 ZFP37 ZKSCAN1 UBP1 NEUROD6 PSAP C1orf159 CDC20B GZMM TMEM132B NPHS1 HOXA11 G0S2 RECK HLA-DMA TBKBP1 KRT13 CXXC4 SAMSN1 MYD88 ATP6V0D1 KMT5B FGF2 TWF1 LANCL1 MOB1A NPAS1 METTL4 DEGS2 FOXRED2 ZNF606 RHD EXOC3L2 GREM2 CKM TRIM15 POMC TGM2 ABHD14B PDCD1 SGF29 CASP10 CLIP1 EXOSC5 FSTL5 CBX1 LYPLA2 CHGA CNGB1 HSPA12B LPIN1 DZIP1 CACNG2 GARIN4 PKM PIK3R4 BCR CTSS MTMR8 FBXO24 FAM135B MTRES1 NTN5 DHX9 TNFRSF8 LY6K DHX8 PRG2 PAM VPS11 GLYAT NANS CASKIN1 SLC26A11 DEFB118 LGALS12 PRTG SERPINA4 OTUD4 DNAI2 IFRD2 STX6 CD163L1 SEMG2 TLX2 DKK4 KAT6B GPX2 ASAH2B CRYBG2 SRRM4 TNK2 ZNF154 ITGAV CD3D PSMA1 TAL1 ZSCAN32 RBFOX2 SLC17A9 EXOC6 SOX1 SYCP1 ESR2 MICAL2 SPAST OR6A2 NFAM1 AMACR SPAG11A PROS1 GGTLC1 PRSS2 ZNF875 CD2 CTNNA1 NOL8 FURIN C2orf68 TUBA1C RAB27B MTA2 MACF1 COL10A1 PLA2G2D PPP1CC PAX4 NMRAL1 GLP1R HBZ GGH SKI RPE RIPK4 SMPDL3B MGAT5 ACVR2A LYPD3 DCST2 COL19A1 ITIH4 STK10 SART1 GRN PNPLA2 NAB1 GSDMD TP73 KCNC3 FAM76B GRAMD2B ALMS1 ZNF207 KAZALD1 PHF20 TBX15 EEA1 PNRC1 HSPA12A C1orf162 PLK3 MTNAP1 HCFC1 CCDC57 LEO1 TMOD4 KANSL3 EFTUD2 TRMT6 FOXO4 MUC6 DNASE1L3 ASCL3 ATP6V1G2 NAT8 WNT6 MRPL45 SST GNAI3 FUT6 STMP1 ALX4 PHACTR3 OCEL1 ADAMTSL5 COL4A2 GTF3C2 RGS9 CXCL13 ICOSLG CXCR5 SLA NOXA1 CUEDC2 NOC2L MAPK8IP3 TFAP4 ITSN1 KLHL31 DUSP26 TSSK1B PANK1 ANKRD49 TAT RARS2 ADAM12 ACVR2B SLC49A3 GADD45GIP1 PRRX2 NTF3 GPR132 C1orf174 MAD2L1 SPAG4 LYPD5 PYGL HMX1 NOS1 SCN5A DOCK6 KRT25 TSC22D3 TEKTL1 CYP4A11 CYP2C9 KCTD2 DEK RPN1 EPOR ACTN2 ARHGEF26 PPM1E FNDC7 CYP2A6 SYNDIG1 OPRPN RAB27A FGD1 GRIN2A EDA RCVRN HACD2 CBLL2 RNASE4 SNAPC3 CBLB EHMT2 KIAA0040 PRDM2 RXFP3 VCPKMT KLHL35 NLGN1 RSU1 BARX1 FAM178B ABCG5 BRSK1 CYB561A3 NLGN2 FBXW11 TRIOBP ASB15 EDDM3A SGSM3 IKZF4

Column: 41419_2023_5788_MOESM3_ESM.txt--Unnamed_310
Caption: on five independent GBM expression datasets for all the human TFs [33] (Supplementary Table **S2**)  Supplementary Table S2
Genes (429): COQ8B SF3B4 SETD6 RBM8A PURG BTD ZNF326 MYH13 NAT8 KLHDC7A GTSF1L CCT8 SNRK RGMA CCDC90B PYY BZW1 VEGFB TRIP6 GDF10 ANKIB1 DNAI4 RPS6 MAGOHB SGMS1 UCP1 TTBK1 VWA7 KNTC1 INVS JPH4 NBEA ANKRD50 POU5F1B CYP11A1 PRR18 TXNDC5 CD1B NEK4 NEK1 SPINK7 HLA-DMB IFT56 CYP4A11 SOS1 TRA2B HNF1A DBNL ALOX5 AGPAT3 SFN FGD5 COL4A1 CSTPP1 GRK1 CGN PIP MYO1E GIP TRIP10 IDUA TOP2A GPR68 CILK1 SYN1 GLCCI1 USP2 CSE1L SLC2A9 EIF3J SERPINA1 MBNL1 PSG3 STC1 GSTA4 GLT1D1 GOT1 CDHR5 MCM6 LARGE2 DND1 UBXN6 TRUB2 DAZL KCNE1 EFEMP1 TBC1D2B GIN1 CDC123 NALF2 OR10C1 PLSCR4 NEIL1 PAX5 DCAF1 PTCH1 SPRR4 SAMD12 ELK4 ANKRD24 SQLE PML TFAP2B RHOF SLC25A34 TOPBP1 SLC26A1 AGTRAP OXER1 H1-1 KRT23 DDX23 PSMB3 GUCA1A VAC14 CCDC88A SYNJ2BP SLC22A11 RUNX1T1 DCLRE1A CCL13 WNT10B RDH16 MADCAM1 WIZ BPIFA1 MTFR1 CIB2 TBC1D25 DCAF8 ABHD2 MIER3 HRH1 GPR31 RCOR2 KYAT1 KLHL7 RSL24D1 MOCS1 FNDC9 UNC119B DMRTB1 TRMT61A MINDY3 HS2ST1 TNMD KDSR GML WBP11 SLC2A6 TMC1 FGF5 FXYD7 CHST3 TCAP MROH7 PUF60 BCAT1 UBE2O GADD45A RBKS SRBD1 PCDH1 DAPK1 NAGK ZNF430 ARHGEF1 HTR5A PEBP1 DRD2 NOVA2 TPSD1 RBBP9 NOXRED1 SCG3 CCKBR CD3D LRRC4B TRAM2 GLI4 ALOXE3 SEMA6C CHTF18 ZNF395 COMP NPFF PRTFDC1 DYDC1 BYSL WDR5 PTX3 POLL SYT7 NDRG2 RUNX1 PPP5C CAMK2A DLX4 LRRC20 SEL1L SLC22A17 RNF7 AMHR2 ASCC2 ANO3 TEX13B SLC1A6 TLR9 MANF NCR1 CRYGN KIR2DL4 APOBEC3G CEP70 OLFM3 NGDN KAT6B PIP5K1A CXCR5 C20orf141 RTN2 IDE BPIFB1 SLC10A2 HGFAC DAAM1 SLC1A3 PRDM16 NRAP VAMP1 RAX MYOZ3 SORL1 NUP107 SLC22A8 ZNF768 SMARCE1 PLIN5 MSX2 KALRN SPINK1 KDF1 SNIP1 PI4KA FGF18 PTPN21 GSPT2 TMSB4Y MAP4K3 MTMR1 TRPV5 NUDT1 ARHGAP6 CTCF LRRC3 DSG3 SHMT1 FCER2 JSRP1 RPUSD2 SSX5 GPT2 SH3BGRL2 NFATC3 ZPR1 CD163 GREB1 CXCR3 GRK2 UCHL1 CITED2 CREBL2 RALGPS2 RAE1 APOM KIR2DS3 TTR CDK5R1 NAPSA ERCC4 LRRC43 ZNF91 SYT17 JADE3 ASF1B MAGEA8 TRIT1 TLCD3B DUSP1 WFIKKN2 IL36R TCEAL1 FOXRED1 CACNA1S ISCU CREBBP SYK MUC3B SLC27A2 ZNRF1 RP2 COQ3 BRMS1L CLK1 PTH2 GRM4 GRIN2C NKAPD1 MUC5AC LBX1 ACAD10 NAMPT CNGA4 COL11A2 TBXA2R F13B SLAIN1 THNSL1 TYMP RPL10 SPMAP2 RAC2 FOXN1 EDC3 EML3 CSH2 AIP SLC16A8 RHO SIGLEC15 PSMA7 TBL1Y ARFGAP1 RPL4 THRA EIF4E2 RRBP1 GLYAT ZNF136 ITGB4 SLFNL1 PARP10 HMBOX1 OTUD6B IL22 IL12B TULP3 SLC13A2 CD63 NEUROD6 CYP1A2 CRABP2 GSDMB PABPC1L MAP2 RABGGTB RPS19BP1 DMAC2 AADAT OPRM1 BTN3A1 SLC35B4 PSMB8 ALPK3 SLC22A12 PPA1 TBC1D5 KCTD17 GRIK3 RSPO1 PPP1R13L NFATC1 TSKS GDAP1L1 SLC12A5 NPB PLCB1 KCNE4 FOLR3 SLC39A5 GLTPD2 GPSM3 EXOC3L1 STX1A GM2A B4GALT6 MED12L NR1I3 TMBIM6 DNAJC16 PSMD12 EML1 HCN4 FNDC3B MFSD1 NAGLU TPSG1 SLC24A2 ACOT9 CTPS1 MID2 ANKRD49 WDR55 MLANA PSMC4 SERPINE1 SLC7A7 HNRNPH1 FAXDC2 PHF21B CIDEC BBX PKP3 MVB12B ALDH8A1 PDGFC MFN1 DPEP3 ZNF34 NONO GMEB2 DAPK3 PLEKHG3 TIMM44 SERPINB10 SH3GL1 GNAS KLK11 PPP1R12C

Column: 41419_2023_5788_MOESM3_ESM.txt--Unnamed_311
Caption: on five independent GBM expression datasets for all the human TFs [33] (Supplementary Table **S2**)  Supplementary Table S2
Genes (410): GNG8 HGS TUSC3 SUB1 VIP LILRA2 SLC6A1 WNT8B MAGEB2 HIRIP3 KNOP1 KSR1 GSE1 CABLES2 SLC30A8 ZRANB1 HAS1 NCOR1 CNOT8 NYX ZBTB5 GNAI2 MAPKAPK2 ZFYVE9 PANK1 VAMP1 ANKRA2 DLGAP5 BPIFA1 DISP3 APOA4 ZCCHC4 LSM10 SPDL1 CSMD2 FBXO11 PSG2 RECQL5 RILPL2 HEATR1 KLHL32 CPSF3 AP3D1 BDH2 LAMP2 MFAP1 PRLR PLAU PRKACA PSIP1 OR1Q1 WNT11 THAP12 RYR2 CLCN2 ACAP2 PEX1 MCF2L PBOV1 POFUT4 SLC28A1 TAF1 PRSS55 CPNE3 LMAN1L TCN2 PRDM14 GJA3 NAT8 NEDD9 TMBIM6 BARD1 KCNQ2 MUSK COL19A1 EPS8L1 PHTF2 DNAI4 TRAF2 OBI1 CAPS2 TUB MC4R PHLDB1 TLR1 TMEM59L RAC1 CCNA2 PPP1R16A CLEC4M PPP1R14D SLC22A7 TOPORS MPPED1 PCLO TTC7B ZNF660 SLC25A42 ZNF668 RBMS3 CCL22 CCDC61 FGFRL1 GUCA2A DYM FAXC TRIM37 TOP2A SH2D6 MRM1 PRRC1 FZD1 ZNF671 H1-7 CCR8 GSN WAS FAM76B TTK AMH SETDB1 DERL2 TRMT1 ZNF200 ZNF136 RPGR PCDH1 SLC2A5 FOXN2 IDH2 PARP1 CDKL2 RNF11 HPS4 SGSH ZNF559 RC3H2 PKLR GDF5 YWHAE GUK1 CYP20A1 TBL1X GLI4 IFT22 LPA GRM1 PIK3R2 ZKSCAN8 UBE2I VSX1 INSL3 IMPA2 CD8A STMN4 ACE SLC22A8 TM4SF5 CAPG KBTBD6 FCAR TMEM63A IFNA16 LIPT1 PAM ACTN4 IL17A NFAT5 NPC1L1 SMDT1 TAP1 ATP4A UCN3 GPR32 DNMT3A CRHR1 CPNE7 TBC1D21 FGF16 WWTR1 KRT34 ZNF425 INO80E SPEF1 SMIM8 PHETA1 TGFB1 VKORC1 KCNJ5 MAG PPOX TTLL10 NALCN GALNT14 SDF2L1 PCDHB14 HNRNPR MAP3K19 TUG1 GJA5 CNP SIRPB2 CRYBB1 TMIGD2 SLC1A6 CCIN BBS10 SLC17A4 CREBBP GKN1 UNC79 KIF12 MYBPC3 CEP57 DRP2 GNMT DPY19L2 UGT2A1 IMPG2 ZBTB35 MROH2A CYP1A1 PITX3 POLR2A TNNI3 PYGO2 SEMA6B PIGL N4BP1 AKAP1 ZNF696 UTP6 SPACA3 OXSM AK1 PNMT VWA7 INKA2 PAX9 SERPINE2 ARVCF DMBT1 ITSN2 RUSF1 NNT CELA2A PNO1 GJB3 CTTNBP2 TMEM45B ITM2C KLK3 SPRR1A AGTRAP CNN2 NAA16 KCTD17 RETNLB NECTIN4 PSMB8 FGFR4 NME6 SH2D1A SF3B1 IGBP1 PCP2 FASTKD5 PTGER2 ASB13 FBXL18 SEC24D DNASE2 EDEM2 XYLT1 SLC22A14 ALDH3B1 CLDN18 SERPIND1 KLHL1 GP1BA UPK1A TRIM17 DEDD PSG4 SLC28A3 TTYH3 RBP5 PALM3 CCDC70 IQCF6 SPTBN5 ANK3 CLDN17 KLC4 E2F2 ERLIN1 SHROOM3 DOCK4 CDKN2D ITGBL1 BRIX1 TMEFF1 KPNA1 DKC1 TRIM14 CXXC1 AKT2 SUOX CDC42BPB CARD16 YIF1B IL1RN B2M ANGPT2 TOP2B GIMAP8 EIF4E2 RHOT1 HTR2B UBQLN2 PKD1 GLRX5 PSMC4 GPR4 KCNA2 TUBB3 TMCO2 FGF23 ERBB2 FBP1 PACC1 PLA2G15 DDX42 GFRA4 CC2D1A BAAT RPL5 FCN1 TEKTL1 EMP1 RNF20 DHX30 MEF2B GNB4 TNFRSF10D BMP2K ARID1A NGB PDS5A MUC5B SPMAP2 IDUA CATSPER1 DNAJC22 TPSG1 SARDH NUMB ARL6IP6 SUSD5 CTDSP2 TUBD1 LYPD4 RBPJL MUCL3 SKP2 DPT SSTR1 ADH1C ATP2B3 MAPT VN1R1 MLN DCAF11 ADAM17 MAPDA SRPRA BORCS6 S1PR3 B4GALNT3 FXYD6 TMEFF2 GARIN5A AMOTL2 NPRL2 LMAN1 PRPF38B DXO PRMT8 PEX5 FOLR2 CYP2A6 MYO7A OTC VAV1 HLA-DOA PTCD3 RANBP1 PDZD7 DMPK EXO5 CUEDC2 IL18RAP TRIM62 CTBP1 TRMT10A GOLT1A BBC3 FAM221B SOX1 PDE4B

Column: 41419_2023_5788_MOESM3_ESM.txt--Unnamed_312
Caption: on five independent GBM expression datasets for all the human TFs [33] (Supplementary Table **S2**)  Supplementary Table S2
Genes (413): THOP1 RPS6KA1 CLPTM1 FCN1 GLYAT PTGIR CD7 ZNF490 PCBP3 CDH8 CCNH ZNF486 CHRNB2 FAM110D ABCG4 DNAJC12 SLC26A3 NAT14 DSC1 RAB20 ACADS IFNL2 LTA PIK3R2 CASP2 CSTPP1 SQOR BRF1 RBM47 MYOM3 ZEB2 TUBG1 DSG3 CCL13 NAA11 IMMT ESR1 FNIP1 DVL3 MED1 ACVR2B GLP1R ZDHHC22 SHROOM1 PLAUR ISL2 TIMP2 C11orf42 USP21 DCST2 DMBT1 UBXN11 CAAP1 C18orf54 ZNF248 PCYT1B ZYX GEMIN4 PRKAG2 TMEM106C MLNR KIF22 LNP1 MYBPC3 KCNB1 GUCA2B SLTM ASAP2 VCF2 RPAP2 RASL11B CDK17 RREB1 RHOF DNAH9 LRRC20 TTK AP3D1 SPAG8 SEPHS1 FCER1G ABTB2 THRA CEL PHC2 IFRD1 VCPKMT CIB3 RAB3D EHD4 TSEN54 FSHB ING3 CDSN PSG5 RNF149 OBSL1 AGTRAP OSBP2 CLSTN2 SLAIN2 TRMT1 SAMD1 SSTR4 IRF2BP2 NKAIN4 AMMECR1 RARRES2 AMZ1 CRCT1 CABP1 DNAJB12 SEC14L4 CUL7 SPDEF RNF135 TNNC2 MRPL41 SEC24D AFDN VWA5B2 KNCN MED14 GNRH2 TIMELESS MCCC1 TNNT1 RAB7A ACTR6 DPT CDHR5 SYT7 UTS2 SLC45A2 ZNF460 HMGCS2 LRRC49 CPNE7 ZBTB43 PRSS27 NCR1 GFRA4 YIPF3 VWA3B CYP4A22 MAGEC2 TLR2 SIRT3 REM1 NARS2 PDIK1L PSMB3 PSPN LPAR4 CLNK TLE6 ASB4 CD151 TNFSF12 H1-7 ZNF646 NEU3 TTC33 DESI2 RNF6 MRFAP1L1 RPS6KB1 STING1 ATN1 CANX DENND4A UXT PGLYRP2 TERF1 RDX PLAAT2 GKAP1 XCR1 UMOD SLC35A3 TSPAN7 ASIC2 TCEA3 NAGPA TMEM196 CYP2A6 PRDM11 RACK1 TRIM17 C22orf31 MEGF8 OPN1SW PPP1R8 GPRIN2 ARID1A TBXAS1 SLC30A2 MYL3 RPL4 FAXC GYPA CYP2C18 TCTN2 LRCH3 CHRNA2 BBOF1 GRM2 CAT PNN PDP2 SIPA1L1 PKN1 CPAP DECR1 ARHGAP18 SLC6A9 NKRF CSF3 MAS1 TRPV3 ACSBG2 AQP3 SFTPA2 ITIH1 AGRP PUM3 JHY MIGA2 CALU TSN CEP19 WDR45B HBE1 DRD5 ARVCF AHI1 TSACC MRPL47 EPSTI1 EDA2R SART1 RIC3 EPM2A KCNV1 CXXC4 ARHGEF2 USP1 BTBD16 HASPIN DAB2 MYCL GHRHR NCOR2 CEP78 UBXN6 THTPA IDUA FRAT1 PHF7 KCNN2 NAPSA PLEKHH3 PHACTR3 CBARP POU3F3 PRG2 ULK4 CYP17A1 FGB MBD1 PRPSAP2 EPHA8 ASIC1 HNRNPL PPM1D ENTREP3 PTPN23 LHX5 LTK SLAMF8 FAM110B IL25 XPO1 STC1 PDZD4 SOX2 NTNG2 PADI3 VSNL1 GDAP2 SLC6A16 CHRM1 TDO2 SKA2 BUD31 SLC26A2 LGI4 HMGA1 ZFP37 ZKSCAN7 SYDE1 MLH1 MLLT3 ZNF823 CLEC4M COL2A1 ZNF783 PFN1 SKP2 KLHDC7A AVPR1A ANK2 PRPH2 XPO7 SORT1 GRIP1 HEXA PPP1R2 STXBP6 TMEM63A DOCK8 NRAP ERN2 LYPD5 GPR26 FBXO27 FGF5 ZNF148 UNKL QSOX1 SOCS1 ADRA1D MMP11 RGS9 TGFB2 KCNN1 TUBB3 PELI1 MAPK14 HRH1 TFR2 LCP2 RBM11 ZNF649 CNRIP1 TUBB1 FAM78A GGT6 CAV3 HTATSF1 CBLN1 MPP1 NXPH3 IL36A TCAP MUSK ABCA4 TUBGCP4 STOX1 DUSP9 KLK15 KCND3 MSH6 EDRF1 GJB3 SEL1L PYROXD1 C14orf180 SLC68A1 WDR87 PHLPP2 BRD8 GPALPP1 CD36 RIPK2 COIL IGDCC4 CCNP SNAPC2 MCM4 MAP2K3 ART4 KRT74 EVL C8B ELP3 RAD17 THBS1 HTT ANGPT4 CHRM4 OXT RANBP17 ANKRD11 CUL9 GART VASP ANGPT1 RAD52 PRSS3 SLC28A3 SYT1 PGAP4 PON1 LAP3 DMP1 PMFBP1 OR1D2 NIN C15orf61 CACNG5 RPL13 PMPCB
